Paper: PMC3691730
Gene lists read by software from the paper's tables and supplementary files (Rummagene). Names were converted to human gene symbols, whatever the organism studied; row order is not kept.

Column: 1476-4598-12-59.nxml--Symbol
Caption: Quantitative RT-PCR assays were performed with RNA samples isolated from T4**7**  Primer sequencesPTHrPCCR6IER3AMIGO2EREGERAP1DUSP4CISHTMC5AREGFN1NTN4WT1GADD45AFGFR2BCL6SOX4FLT4GAPDH
Genes (17): AMIGO2, AREG, BCL6, CCR6, CISH, DUSP4, ERAP1, EREG, FGFR2, FLT4, FN1, GADD45A, IER3, NTN4, SOX4, TMC5, WT1

Column: 1476-4598-12-59.nxml--Gene_Symbol
Caption: Quantitative RT-PCR assays were performed with RNA samples isolated from T4**7**  Primer sequencesPTHrPCCR6IER3AMIGO2EREGERAP1DUSP4CISHTMC5AREGFN1NTN4WT1GADD45AFGFR2BCL6SOX4FLT4GAPDH
Genes (25): ACOX2, AHCYL1, AMIGO2, ANKRD6, AREG, BACH1, CCR6, CHSY1, DUSP4, EGLN3, ERAP1, EREG, FGD6, GADD45A, HEY2, IER3, PTHLH, RNF38, SCAMP1, SLC30A1, TFF1, TK2, TMC5, TNFSF10, ZFP36L2

Column: 1476-4598-12-59.nxml--Gene_symbol
Caption: Quantitative RT-PCR assays were performed with RNA samples isolated from T4**7**  Primer sequencesPTHrPCCR6IER3AMIGO2EREGERAP1DUSP4CISHTMC5AREGFN1NTN4WT1GADD45AFGFR2BCL6SOX4FLT4GAPDH
Genes (23): AIPL1, ARHGDIG, CISH, CP, DDX54, FGFR2, FN1, GLDC, INVS, ITCH, LARGE1, MELTF, MYC, NF2, PPM1H, PSMB2, RGS16, RNGTT, SECTM1, TGM2, TNIK, WT1, YBX3

Column: 1476-4598-12-59.nxml--Gene
Caption: Quantitative RT-PCR assays were performed with RNA samples isolated from T4**7**  Primer sequencesPTHrPCCR6IER3AMIGO2EREGERAP1DUSP4CISHTMC5AREGFN1NTN4WT1GADD45AFGFR2BCL6SOX4FLT4GAPDH
Genes (18): AMIGO2, AREG, BCL6, CCR6, CISH, DUSP4, ERAP1, EREG, FGFR2, FLT4, FN1, GADD45A, GAPDH, IER3, NTN4, SOX4, TMC5, WT1
